Paper: PMC12463652
Gene lists read by software from the paper's tables and supplementary files (Rummagene). Names were converted to human gene symbols, whatever the organism studied; row order is not kept.

Column: 41375_2025_2732_MOESM1_ESM.pdf-2-Marker
Genes (11): BAX, BCL2L11, BID, MCL1, PTPRC, BCL2, PMAIP1, BAK1, CRKL, BAD, MYC
